Paper: PMC12212132
Gene lists read by software from the paper's tables and supplementary files (Rummagene). Names were converted to human gene symbols, whatever the organism studied; row order is not kept.

Column: mmc2.xlsx-Table_S2-Supplementary_Table_S2_HLA_typing_with_edit_distance_of_the_MHC_haplotypes_of_the_tumor_cell_lines
Genes (26): HLA-DQB2 HLA-DRB3 HLA-DQA1 HLA-DOA HLA-C MICB HLA-F HFE HLA-A HLA-B HLA-DMA HLA-DOB HLA-E TAP1 HLA-DMB HLA-DQB1 HLA-DQA2 HLA-G HLA-DRA HLA-DRB4 HLA-DPA1 TAP2 HLA-DRB5 HLA-DRB1 HLA-DPB1 MICA
